Paper: PMC12614825
Source: Rummagene, which extracts columns of genes from supplementary tables. Genes are given as human symbols even where the study used another organism, and not in the table's order.

Column: jvms-87-11-1238.nxml-Table_2-Gene
Genes (6): AQP5, GAPDH, ABCG8, NPC1L1, ABCG5, ABCB4
